Paper: PMC11068304
Gene lists read by software from the paper's tables and supplementary files (Rummagene). Names were converted to human gene symbols, whatever the organism studied; row order is not kept.

Column: v319.xml-Table_1-RNA
Genes (28): AZIN1 BCLAF1 CEBPZ FBXO28 FBXO5 GMNN H2AC18 HMGB1 ID2 KAT2A LMAN1 NCOA4 ODR4 PITPNA PITPNB PNRC2 PPM1D PPP4R3B PPP6C RLF SIKE1 SLC38A1 SMNDC1 STT3B TMEM123 TRAPPC8 TRIP12 TULP3
